Paper: PMC10951355 (part 3 of 3)
Source: Rummagene, which extracts columns of genes from supplementary tables. Genes are given as human symbols even where the study used another organism, and not in the table's order.

Column: 41467_2024_46524_MOESM16_ESM.xlsx-Supplementary_Fig_7-Unnamed_74
Genes (5): MICA NECTIN1 MICB ULBP1 RAET1G
